Paper: PMC8081339 (part 1 of 2)
Source: Rummagene, which extracts columns of genes from supplementary tables. Genes are given as human symbols even where the study used another organism, and not in the table's order.

Column: pcbi.1008918.s032.csv--RBP; pcbi.1008918.s038.csv--RBP; pcbi.1008918.s036.csv--RBP; pcbi.1008918.s034.csv--RBP
Caption: showed 319/331 motifs and 97/100 proteins promoting lncRNA stability in lnc-human1 (FDR<0.01, S31 and **S32**)  Role of protein-lncRNA interaction on lncRNA stability in lnc-human1 (protein level).(CSV)  Click here for additional data file
Genes (159): A1CF, ACO1, ADAR, AGO1, AGO2, AKAP1, ANKHD1, CELF1, CELF2, CELF4, CELF5, CELF6, CMTR1, CNOT4, CPEB1, CPEB2, CPEB4, CSTF2, DAZAP1, DDX19B, DHX58, DHX9, EIF4A3, EIF4B, ELAVL1, ELAVL2, ELAVL3, ELAVL4, ENOX1, ERI1, ESRP1, ESRP2, F2, FMR1, FUS, FXR1, FXR2, G3BP1, G3BP2, GRSF1, HNRNPA0, HNRNPA1, HNRNPA1L2, HNRNPA2B1, HNRNPA3, HNRNPAB, HNRNPC, HNRNPCL1, HNRNPD, HNRNPDL, HNRNPF, HNRNPH1, HNRNPH2, HNRNPH3, HNRNPK, HNRNPL, HNRNPLL, HNRNPM, HNRNPU, IFIH1, IGF2BP1, IGF2BP2, IGF2BP3, IGHMBP2, KHDRBS1, KHDRBS2, KHDRBS3, KHSRP, LIN28A, MATR3, MBNL1, MSI1, NELFE, NONO, NOVA1, NOVA2, NUDT21, NXF1, OAS1, PABPC1, PABPC3, PABPC4, PABPC5, PABPN1, PCBP1, PCBP2, PHAX, PIWIL1, PPIE, PPRC1, PTBP1, PTBP2, PUM1, PUM2, QKI, RALY, RBFOX1, RBFOX2, RBM14, RBM24, RBM25, RBM28, RBM3, RBM4, RBM41, RBM42, RBM46, RBM5, RBM6, RBM8A, RBMS1, RBMS3, RBMX, RBMY1A1, RC3H1, RIGI, RNASEL, SAMD4A, SART3, SF1, SFPQ, SNRNP70, SNRPA, SNRPB2, SRP14, SRP19, SRP54, SRP68, SRSF1, SRSF10, SRSF11, SRSF2, SRSF3, SRSF4, SRSF5, SRSF6, SRSF7, SRSF9, SSB, SUPV3L1, SYNCRIP, TARDBP, TIA1, TIAL1, TRA2A, TRA2B, TUT1, U2AF2, XPO5, YBX1, YBX2, YTHDC1, ZC3H10, ZCRB1, ZFP36, ZFP36L2, ZNF346, ZNF638, ZRANB2

Column: pcbi.1008918.s023.csv--gene_id; pcbi.1008918.s024.csv--gene_id
Caption: Half-life dataset of the nucleus and cytoplasm-common mRNAs in the nucleus.(CSV)  Click here for additional data file
Genes (2068): A1BG, A4GALT, AAK1, AATF, ABCA1, ABCB6, ABCE1, ABHD10, ABHD13, ABHD17B, ABHD2, ABI2, ABL1, ABL2, ABRAXAS2, ABTB3, ACACA, ACAP2, ACBD3, ACD, ACIN1, ACOT4, ACOT9, ACOX3, ACP6, ACSL1, ACTR3B, ACTR8, ACVR2B, ADAM11, ADAM32, ADAMTS10, ADAMTS13, ADAMTS6, ADAMTS9, ADAP1, ADGRG6, ADGRV1, ADNP, AEN, AFF4, AFG3L2, AGAP2, AGAP9, AGL, AGO2, AGO3, AGO4, AGTRAP, AHCTF1, AIMP2, AK5, AKAP13, AKAP8L, AKIP1, AKR1B15, AKT2, AKTIP, ALDH1A3, ALDH1B1, ALG11, ALG13, ALG2, ALG5, ALKBH3, ALMS1, ALPK2, ALPK3, AMIGO2, AMMECR1, AMPD3, ANAPC15, ANAPC4, ANAPC5, ANKHD1, ANKHD1-EIF4EBP3, ANKMY2, ANKRD10, ANKRD17, ANKRD33B, ANKRD50, ANXA2, AOC3, AP1G1, AP3B1, AP4B1, APBB1, APBB2, API5, APLF, APPBP2, APPL1, ARAP1, AREL1, ARFIP1, ARHGAP12, ARHGAP17, ARHGAP31, ARHGEF11, ARHGEF18, ARHGEF7, ARID1A, ARID1B, ARID4A, ARID4B, ARIH1, ARK2N, ARL14EP, ARMC1, ARMC6, ARMC8, ARNT, ARSJ, ASB7, ASB8, ASCC3, ASH1L, ASH2L, ASPM, ASPSCR1, ASXL1, ASXL2, ATAD2, ATAD2B, ATF7IP, ATG101, ATG2B, ATG3, ATG4B, ATG5, ATIC, ATM, ATOH8, ATP2A2, ATP2B1, ATP5F1C, ATP5PO, ATP6V1H, ATRX, ATXN10, ATXN3, ATXN7, ATXN7L1, ATXN7L3, AURKAIP1, AURKB, AUTS2, B3GNT2, B4GALT1, BACH1, BAG2, BAG3, BAIAP2, BAIAP2L1, BARD1, BAZ1B, BAZ2B, BBIP1, BBS1, BBS7, BCAR1, BCAR3, BCL2, BCL2L13, BCL2L2-PABPN1, BCL6, BCL9L, BCOR, BCORL1, BDH2, BICC1, BICD1, BICRAL, BIN1, BIRC3, BIRC6, BIVM, BLTP1, BLTP2, BLTP3B, BLVRA, BLZF1, BMAL1, BMP2K, BMPR1B, BNC2, BOC, BOD1L1, BPTF, BRAF, BRAP, BRD4, BRF1, BRIP1, BRPF1, BRWD3, BSDC1, BTBD3, BTBD7, BTN3A2, BUB1, BYSL, C10orf88, C11orf58, C12orf43, C17orf107, C19orf53, C1QTNF6, C1S, C21orf91, C2CD5, C3orf38, C4orf36, C8orf76, C9orf85, CAAP1, CACNG8, CALHM2, CAMK2A, CAMK2G, CAMKMT, CAMSAP2, CAMTA1, CAPN7, CAPS2, CAPZA1, CARD6, CARF, CARMIL1, CASD1, CASK, CASP1, CASP4, CBL, CBLB, CCAR2, CCDC127, CCDC186, CCDC191, CCDC33, CCDC50, CCDC57, CCDC6, CCDC77, CCDC90B, CCDC91, CCL20, CCNA2, CCNB1, CCNB2, CCNH, CCNL1, CCNT1, CCNY, CCT2, CCT5, CCZ1B, CD2AP, CD63, CDC14A, CDC14B, CDC23, CDC25A, CDC27, CDC37L1, CDC40, CDC42BPA, CDC73, CDIPT, CDK12, CDK13, CDK14, CDK17, CDK5RAP1, CDKAL1, CDR2, CEACAM19, CEMIP2, CENATAC, CEP170, CEP290, CEP295, CEP350, CEP70, CEP95, CERS4, CFAP97, CFB, CFHR3, CFLAR, CHCHD6, CHD2, CHD6, CHD8, CHERP, CHFR, CHM, CHPF2, CHPT1, CHRNA10, CHST15, CHTF8, CHTOP, CHURC1, CIAPIN1, CIBAR1, CIRSR, CKAP2, CLASP1, CLCN3, CLEC16A, CLEC2D, CLHC1, CLIP1, CLIP2, CLIP4, CLK1, CLMN, CLSTN3, CMAS, CMC2, CMTM8, CNBP, CNN2, CNNM2, CNOT12, CNOT2, CNOT7, CNOT8, CNST, CNTLN, COG7, COL1A1, COL4A6, COMMD3, COPB1, COQ10B, COQ5, COX10, CPD, CPEB1, CPEB2, CPNE8, CPSF3, CRACDL, CRBN, CREBBP, CRYBG3, CRYL1, CRYZL1, CSAD, CSK, CSNK1A1, CSNK1G1, CSNK2A1, CSNK2A2, CSNK2A3, CSTF1, CSTF3, CSTPP1, CTBS, CTC1, CTCF, CTDP1, CTNNA1, CTR9, CTTNBP2, CTTNBP2NL, CUL3, CUL4B, CUL7, CWC22, CXCL2, CXCL8, CYC1, CYP1B1, CYP2R1, CYP39A1, CYREN, CYRIB, CYS1, CYTH1, DAB2, DBF4, DBN1, DBNL, DCAF1, DCAF10, DCAF13, DCAF4, DCAF7, DCBLD2, DCLRE1C, DCP1B, DCTN1, DCTN4, DCUN1D2, DCUN1D3, DDB1, DDI2, DDIAS, DDR2, DDX10, DDX17, DDX18, DDX19B, DDX31, DDX5, DDX60L, DECR1, DENND11, DENND1A, DENND1B, DENND2B, DENND4C, DENND5A, DENND5B, DEPDC7, DERL2, DET1, DGKD, DHRS3, DHX15, DHX29, DHX32, DHX33, DHX37, DHX8, DIABLO, DIP2B, DIPK1A, DIS3L, DISC1, DISP1, DIXDC1, DLC1, DLG1, DMBT1, DMKN, DMTF1, DNAH14, DNAJA1, DNAJB4, DNAJC24, DNAJC4, DNHD1, DNM1L, DNMT3B, DOCK1, DOCK10, DOCK2, DOCK7, DOP1B, DPF2, DPH6, DPM1, DRC9, DRD1, DST, DTWD1, DTX2, DTX3L, DUS2, DUS4L, DUSP10, DUSP11, DUSP12, DUSP16, DVL2, DYNC2LI1, DYNLT2B, DYRK1A, DYRK1B, DYRK3, E2F5, EAF2, EAPP, EBP, ECI2, ECPAS, EDC3, EDC4, EDIL3, EEPD1, EFCAB10, EFCAB13, EFCAB6, EFL1, EFNB3, EHD1, EHD4, EHMT1, EI24, EIF2AK1, EIF2AK4, EIF2S2, EIF3A, EIF3D, EIF3E, EIF3M, EIF4A3, EIF4B, EIF4E, EIF4E3, EIF4G3, ELF1, ELF2, ELOVL6, ELP4, EML4, EML5, ENAH, ENDOV, ENPEP, EP300, EP400, EPB41L1, EPB41L2, EPB41L5, EPC1, EPC2, EPS15L1, ERC1, ERCC4, ERCC6, ERCC6L2, ERCC8, ERGIC2, ERI2, ERMARD, ERN1, ESCO1, ETAA1, ETHE1, ETNK1, ETS2, ETV3, ETV6, EVI5, EVI5L, EXOC6, EXOC7, EXOSC3, EYA4, FAF1, FAM107B, FAM117B, FAM120B, FAM124A, FAM131A, FAM135A, FAM149B1, FAM169A, FAM174B, FAM199X, FAM227B, FAM228B, FAM53C, FAM76B, FANCI, FANCL, FANCM, FARP1, FARP2, FARS2, FARSA, FASTKD2, FAU, FBH1, FBL, FBXL12, FBXL3, FBXL4, FBXO11, FBXO17, FBXO2, FBXO28, FBXO30, FBXO32, FBXO45, FBXW10B, FBXW2, FBXW4, FBXW7, FBXW8, FCHO2, FER, FERMT2, FERRY3, FES, FEZ2, FGB, FGD4, FGD6, FGF13, FGFR1OP2, FGFR2, FHDC1, FHIP2A, FHL2, FHOD3, FIP1L1, FKBP11, FKBP15, FKBP9, FLNB, FLOT1, FLRT2, FMN2, FN1, FNBP1L, FNDC3A, FNDC3B, FNIP1, FOXJ3, FOXN2, FOXN3, FOXO1, FOXO3, FOXP1, FPR1, FRK, FRY, FUS, FUT8, FXR1, FYN, FZD5, FZD7, FZR1, G2E3, G3BP2, GAB1, GAB2, GABPB1, GABRE, GALK1, GALK2, GALNT10, GALNT11, GAS2L3, GATAD1, GCA, GCLC, GDAP2, GDF6, GDF7, GEMIN5, GIGYF2, GIT2, GLE1, GLIS3, GLOD4, GLS, GMEB1, GMPR2, GMPS, GNL1, GNL2, GNPDA2, GOLGA2, GOLGA4, GOLGA5, GOLGB1, GOLM2, GOLPH3, GOLPH3L, GOPC, GORAB, GOSR1, GOSR2, GPALPP1, GPAM, GPANK1, GPAT4, GPATCH2, GPBP1L1, GPR135, GPR137, GPR141, GPR37L1, GPR75, GPRIN3, GRAMD1B, GRIN2B, GRIN2D, GSAP, GSDME, GSK3B, GSPT1, GSTO1, GSTO2, GTF2A1, GTF2F1, GTF2F2, GTF2H1, GTF2H2, GTF3C1, GTF3C3, GTPBP4, GTPBP8, GUCA1B, GULP1, GYG1, GYG2, GYS1, H2AB3, H4C14, HADH, HAPSTR1, HAUS2, HBP1, HBS1L, HCCS, HCFC2, HDAC2, HDLBP, HEATR5B, HEBP1, HECTD1, HECTD2, HECTD4, HECW1, HELB, HELLS, HELZ2, HERC1, HERC2, HERC4, HEXA, HFE, HGS, HID1, HIF1AN, HIP1, HIP1R, HMCN1, HMGA2, HMGXB4, HNRNPC, HNRNPF, HNRNPH1, HNRNPLL, HNRNPM, HNRNPUL1, HOOK3, HOXB6, HOXD10, HPF1, HPS5, HSD17B10, HSPA12A, HSPA14, HSPA8, HTT, HYCC1, HYCC2, IARS1, IBTK, ICAM1, ICE1, ICE2, ID2, IDI1, IFFO2, IFI44L, IFIT5, IFNE, IFNGR1, IFRD1, IGHMBP2, IKBKB, IL17RA, IL1R1, IL32, IL6R, ILK, IMMP1L, IMPDH2, ING5, INHBA, INO80D, INO80E, INPP4A, INTS2, INTS6, INTS7, INTS8, INTS9, INVS, IP6K1, IQCH, IQCN, IQGAP2, IRAK2, IREB2, IRF2, ISG20L2, IST1, ITGB4, ITPR2, ITPRID2, ITSN2, IVNS1ABP, IWS1, JAG1, JMY, KANSL1, KANSL3, KAT14, KAT5, KAT6A, KAT7, KATNAL1, KATNAL2, KATNBL1, KBTBD2, KCNH5, KCNJ14, KCTD10, KCTD20, KCTD3, KCTD6, KDM1A, KDM2A, KDM4A, KDM5A, KDM6A, KEAP1, KIAA0586, KIAA0753, KIAA1217, KIF11, KIF13B, KIF18A, KIF1B, KIF22, KIF23, KIF27, KIF2A, KIF7, KIN, KLC1, KLF12, KLF17, KLHDC10, KLHL15, KLHL20, KLHL24, KLHL28, KLHL42, KLHL7, KMT2C, KNOP1, KPNB1, KRAS, KRCC1, KRIT1, KRT7, KYNU, L3HYPDH, LACC1, LACTB, LARGE1, LARP1B, LARP6, LBP, LCAT, LCOR, LCORL, LCP1, LDHA, LEMD3, LETMD1, LGALS3, LHFPL2, LHX8, LHX9, LIAS, LIMA1, LIMCH1, LIN7A, LINS1, LITAF, LLPH, LONP2, LONRF1, LONRF2, LPAR2, LRBA, LRIF1, LRIG2, LRIG3, LRMDA, LRP6, LRRC1, LRRC28, LRRC37B, LRRC41, LRRFIP2, LRRIQ1, LRSAM1, LSG1, LTBP2, LURAP1L, LYAR, LYPLAL1, LYRM9, LYST, MACF1, MACIR, MALT1, MAML2, MAN2C1, MAP1B, MAP2, MAP2K4, MAP3K2, MAP3K20, MAP3K3, MAP7D1, MAPK1IP1L, MAPK8, MARCHF7, MARK2, MARK3, MARS1, MAST2, MAT2B, MBD1, MBOAT7, MBP, MCM3AP, MCMBP, MCPH1, MED1, MED13, MED13L, MED14, MED18, MED21, MED24, MED27, MED4, MED8, MED9, MEIOC, MEIS2, METTL2A, METTL2B, METTL6, METTL8, MFAP3L, MFF, MFSD8, MGA, MGAT1, MGMT, MGRN1, MIA2, MICAL3, MICU1, MID1, MIDEAS, MIER1, MINDY4, MIS12, MITF, MKLN1, MKRN1, MLF2, MLH1, MLLT10, MLYCD, MMS22L, MN1, MNAT1, MOB3A, MOCOS, MOK, MON2, MORC2, MORC3, MORN1, MPHOSPH10, MPHOSPH6, MPP1, MRE11, MRI1, MRPL16, MRPL2, MRPL22, MRPL38, MRPL45, MRPL50, MRPS14, MRPS18C, MRPS22, MRPS23, MRPS27, MRPS35, MSH3, MSH5, MSRB3, MSS51, MTA2, MTA3, MTBP, MTERF1, MTF1, MTFR1, MTG2, MTHFS, MTM1, MTMR10, MTMR3, MTMR6, MTRFR, MTSS1, MTX2, MUC1, MUC13, MUS81, MUTYH, MXD1, MYBL2, MYL9, MYNN, MYO1B, MYO9A, MYOCD, MYOM1, N4BP2L2, NAA15, NAA60, NABP1, NACA, NADSYN1, NAF1, NAMPT, NAPEPLD, NARS1, NAT10, NAT9, NAV1, NBPF11, NBPF14, NBPF19, NCOA2, NCOA5, NDE1, NDEL1, NDUFAF4, NDUFS1, NECAP1, NEDD9, NEIL2, NEK2, NEK9, NELFA, NET1, NEU3, NFAT5, NFIB, NFKB1, NFKBIE, NFKBIZ, NFU1, NFX1, NGDN, NGLY1, NHS, NHSL1, NICN1, NIF3L1, NIN, NKAPD1, NKD1, NKTR, NMD3, NMNAT1, NNMT, NOAZFP, NOL11, NOL8, NOL9, NOP2, NPAT, NPIPB5, NR2C2, NRDE2, NREP, NRG1, NRIP1, NSD2, NSD3, NSMAF, NSMCE1, NSMCE4A, NSUN4, NT5DC3, NTMT1, NTPCR, NTRK3, NUFIP1, NUFIP2, NUMA1, NUMBL, NUP153, NUP35, NUP58, NUP85, NUP98, NUSAP1, OBI1, OCRL, OGA, OGFOD3, OGT, OPHN1, ORC4, ORC5, OSBP, OSBPL10, OSBPL2, OSBPL8, OSGIN2, OTUD4, OTUD5, OTUD7B, OTULIN, P2RX4, P2RX5, PABIR2, PACRGL, PACS2, PACSIN3, PAF1, PAFAH1B1, PAFAH1B2, PAK1IP1, PAK4, PAN3, PANK3, PAPOLA, PAPOLG, PAQR3, PARL, PARP14, PARPBP, PATJ, PAWR, PAX6, PAX7, PAX8, PAXBP1, PBDC1, PBX1, PBX3, PCBP2, PCDH18, PCDHA1, PCDHA11, PCDHA3, PCDHA7, PCDHGA8, PCMTD1, PCNT, PCNX1, PCNX4, PCSK7, PDCL, PDE12, PDE3A, PDE4A, PDE4D, PDE7B, PDK4, PDLIM5, PDP2, PDS5A, PDS5B, PDZD8, PELI2, PGAP1, PGPEP1, PHACTR4, PHAX, PHB2, PHC3, PHF11, PHF20, PHF20L1, PHF8, PHGDH, PHIP, PHLDB1, PHLDB2, PHLDB3, PHLPP1, PHYKPL, PI4KA, PIAS1, PIAS2, PID1, PIGB, PIGK, PIGN, PIK3CA, PIK3R1, PIKFYVE, PIP4P2, PIP5K1A, PITPNC1, PKDCC, PKN2, PLA2G4A, PLA2G4C, PLAA, PLCG2, PLCL2, PLD6, PLEKHA1, PLEKHJ1, PLEKHM3, PLGLB1, PLK2, PLRG1, PLS1, PLXNB2, PMEPA1, PML, PMPCB, PNO1, PNP, PNPLA8, POLA1, POLA2, POLE2, POLK, POLR1E, POLR1H, POLR2H, POLR3A, POLR3B, POLR3C, POLR3E, POLRMT, POMGNT1, POMT1, PON2, PPARD, PPARG, PPCS, PPHLN1, PPID, PPIG, PPIL3, PPM1B, PPM1D, PPM1L, PPP1R12A, PPP1R12B, PPP1R21, PPP1R37, PPP2CA, PPP2CB, PPP2R2D, PPP2R3A, PPP2R3C, PPP2R5C, PPP2R5E, PPP3CA, PPP3CB, PPP3CC, PPP4C, PPP4R1, PPP4R2, PPP6C, PPP6R1, PPP6R3, PRCC, PRDM11, PRDM5, PRDM6, PRELID3A, PREPL, PRICKLE2, PRKAA2, PRKCH, PRKCI, PRKD2, PRKD3, PRKDC, PRKRA, PRMT5, PROS1, PROSER2, PRPF18, PRPF40A, PRPF6, PRR14L, PRR5, PRR5L, PRRC1, PSD3, PSMB1, PSMD11, PSMD12, PSMD5, PSME1, PSME2, PSPH, PTAR1, PTCD3, PTEN, PTGR3, PTP4A3, PTPA, PTPN12, PTPN14, PTPN18, PTPRG, PTPRK, PUF60, PUM1, PUM2, PUM3, PURA, PUS10, PWP1, PWWP2A, PXN, PXYLP1, PYGO1, QRSL1, QTMAN, QTRT2, R3HCC1L, R3HDM1, RAB11FIP1, RAB11FIP3, RAB21, RAB30, RAB39A, RABEPK, RABL2B, RACK1, RAD18, RAD50, RAD51D, RAD52, RAE1, RAI14, RALA, RALGAPA2, RANBP17, RANBP2, RAP1GAP2, RAPGEF2, RAPGEF6, RAPH1, RARB, RARS1, RASA2, RASA4, RASAL1, RB1CC1, RBAK, RBBP5, RBBP6, RBFOX3, RBIS, RBL1, RBM12, RBM12B, RBM17, RBM18, RBM20, RBM22, RBM23, RBM26, RBM27, RBM33, RBM39, RBM4, RBM41, RBM44, RBM7, RBMS1, RBMS3, RBPMS, RC3H2, RCOR1, RCOR3, RECK, RECQL5, REL, RELA, RELB, RELCH, RERE, RETREG3, REV1, RFNG, RFX1, RGL1, RGPD5, RGPD6, RHOBTB3, RHOT1, RIC3, RIF1, RIMOC1, RING1, RIOK2, RIOX2, RLF, RLIM, RMND5B, RND1, RND3, RNF115, RNF121, RNF13, RNF139, RNF145, RNF169, RNF2, RNF214, RNF215, RNF217, RNF220, RNF34, RNH1, ROBO1, ROCK2, RP9, RPH3AL, RPL11, RPL17, RPL18, RPL23, RPL26, RPLP0, RPP14, RPP21, RPRD1B, RPS26, RPS4Y1, RPS6KA6, RPUSD3, RRAGC, RREB1, RRN3, RRP1B, RRP36, RRP8, RSBN1L, RSF1, RSL1D1, RSPH3, RSPRY1, RSRC2, RTCA, RTCB, RTN4RL1, RUFY3, RUVBL2, RWDD3, RYR2, SAA2, SAFB, SAFB2, SAMD4A, SAMD8, SAMHD1, SAMTOR, SAP130, SARS1, SART3, SAT2, SBF2, SCAF4, SCAF8, SCAND3, SCAPER, SCFD1, SCLT1, SCML2, SCN3A, SCYL1, SCYL3, SDCCAG8, SDR42E1, SDSL, SEC14L1, SEC22C, SEC23IP, SEC24A, SEC31A, SECISBP2, SECISBP2L, SELENOO, SELPLG, SEMA4B, SENP6, SEPSECS, SEPTIN11, SERGEF, SERPINB1, SERPINB9, SERPINH1, SERTAD4, SESN1, SESTD1, SETD3, SETD5, SETD6, SETX, SF3B1, SF3B2, SF3B3, SF3B4, SFPQ, SFSWAP, SFXN1, SFXN4, SGMS1, SGO2, SH2B1, SH3BP4, SH3PXD2B, SH3RF1, SHQ1, SHROOM2, SIGIRR, SIK2, SIN3A, SIPA1L3, SIX4, SKIC2, SKIL, SLA, SLC16A1, SLC25A12, SLC25A16, SLC29A3, SLC2A8, SLC30A1, SLC30A4, SLC30A6, SLC35H1, SLC38A10, SLC38A2, SLC39A11, SLC41A2, SLC45A3, SLC60A2, SLC66A2, SLC6A15, SLC6A16, SLC8B1, SLCO2B1, SLF1, SLFN5, SLMAP, SLX4IP, SMAD2, SMAD3, SMAD4, SMAD5, SMAP2, SMARCAD1, SMARCD1, SMC3, SMC4, SMC5, SMC6, SMCHD1, SMN1, SMPDL3A, SMURF1, SNAP47, SNAP91, SND1, SNRNP27, SNRNP35, SNRPA, SNU13, SNX1, SNX11, SNX19, SNX2, SNX22, SNX27, SNX6, SOCS5, SON, SOS2, SOX4, SP100, SP4, SPACDR, SPAG16, SPAG5, SPART, SPAST, SPATA7, SPATS2, SPATS2L, SPECC1, SPECC1L, SPEN, SPG21, SPG7, SPIDR, SPIN1, SPOP, SPOPL, SPOUT1, SPTBN1, SPTY2D1, SRA1, SREK1, SRGAP1, SRP19, SRP68, SRPK2, SRSF1, SRSF11, SRSF3, SRSF5, SS18L2, SSBP1, SSH1, SSH2, ST3GAL3, ST3GAL4, ST8SIA1, STAG1, STAG2, STAM, STARD9, STK10, STK17A, STK17B, STK3, STK38, STK38L, STOX2, STRAP, STRN, STRN3, STRN4, STT3A, STX11, STX17, STX8, STXBP2, STXBP3, STXBP5, STYXL1, SUCLG1, SUCNR1, SUFU, SUGP2, SUPT20H, SUPT7L, SVEP1, SVIL, SYMPK, SYNE1, SYNE2, SYNPO, SYT16, TACC2, TAF1, TAF15, TAF1B, TAF1C, TANC1, TANC2, TAOK1, TAOK2, TARBP2, TARS1, TARS2, TAS2R4, TASOR, TASOR2, TATDN2, TBC1D15, TBC1D19, TBC1D23, TBC1D2B, TBC1D32, TBC1D5, TBC1D8, TBC1D8B, TBC1D9, TBCEL, TBL1XR1, TBPL1, TBX18, TBX3, TCAIM, TCF12, TCP11L1, TCP11L2, TDRD3, TDRP, TEAD1, TEAD2, TEAD4, TECPR2, TEFM, TENT2, TENT4A, TET1, TET3, TEX10, TEX264, TEX9, TFB1M, TFDP2, TFPI, TGIF1, THADA, THAP1, THAP6, THG1L, THOC1, THOC2, THOC7, THSD7A, THUMPD1, THUMPD2, THUMPD3, TIA1, TIAL1, TIAM2, TIMM8B, TLE3, TLE4, TLK1, TLR5, TMA16, TMBIM4, TMEM161B, TMEM164, TMEM177, TMEM178B, TMEM205, TMEM215, TMEM218, TMEM230, TMEM263, TMEM268, TMEM39A, TMEM59L, TMEM81, TNFRSF10B, TNFRSF1A, TNFSF14, TNIK, TNIP1, TNKS, TNKS2, TNRC6A, TNS1, TNXB, TOMM70, TOP1MT, TOPBP1, TOPORS, TOR1AIP2, TOR2A, TOX4, TP53BP2, TP53RK, TPCN1, TPD52L2, TPM1, TPPP3, TPR, TPRA1, TPRKB, TRA2A, TRA2B, TRAF6, TRAIP, TRAK1, TRANK1, TRAPPC12, TRAPPC6B, TRAPPC8, TRDMT1, TRIM21, TRIM22, TRIM23, TRIM33, TRIM37, TRIM38, TRIM59, TRIM65, TRIM73, TRIM9, TRIO, TRIP10, TRIP11, TRIP12, TRIP4, TRMT1L, TRMT6, TRPC4AP, TRPM6, TSC22D2, TSG101, TSPAN14, TSPAN2, TSR1, TTC3, TTC39C, TTC9C, TTK, TTLL11, TTLL4, TTPAL, TUBGCP3, TXLNA, TXLNG, TXNL1, U2SURP, UBA5, UBA6, UBAP1, UBE2C, UBE2D2, UBE2D3, UBE2F, UBE2H, UBE2K, UBE2V1, UBE2V2, UBE3B, UBLCP1, UBN2, UBQLN1, UBR1, UBR3, UBR4, UBR5, UBTD2, UBXN7, UCK2, ULK4, UNC5C, UNC5D, UNC80, UQCRC2, URB2, URGCP, USO1, USP10, USP15, USP20, USP28, USP3, USP31, USP33, USP4, USP47, USP53, USP7, USP9X, UTP11, UTP15, UTP18, UTP23, UTP25, UVRAG, VAPA, VARS1, VCAN, VCF1, VCPIP1, VDAC3, VEZF1, VEZT, VIPAS39, VIRMA, VN1R1, VPS13C, VPS13D, VPS33A, VPS35L, VPS37B, VPS52, VRK2, WAC, WARS1, WASHC5, WDFY3, WDPCP, WDR1, WDR17, WDR26, WDR3, WDR33, WDR36, WDR41, WDR43, WDR44, WDR48, WDR6, WDR82, WDSUB1, WEE1, WHRN, WIPI1, WNK1, WRN, WRNIP1, WSB2, WTAP, XNDC1N, XPC, XPO1, XPO7, XRN1, XRRA1, YEATS4, YLPM1, YTHDC1, YTHDC2, YWHAZ, YY1AP1, ZBED8L, ZBTB11, ZBTB17, ZBTB20, ZBTB21, ZBTB33, ZBTB4, ZBTB41, ZBTB43, ZBTB8A, ZC2HC1A, ZC3H11A, ZC3H11B, ZC3H11C, ZC3H12C, ZC3H14, ZC3H15, ZC3H4, ZC3H8, ZC4H2, ZCCHC14, ZCCHC7, ZDBF2, ZEB2, ZFAND5, ZFP37, ZFP82, ZFYVE1, ZFYVE16, ZKSCAN2, ZKSCAN8, ZMAT3, ZMIZ1, ZMYM2, ZMYND8, ZNF136, ZNF141, ZNF143, ZNF146, ZNF148, ZNF160, ZNF175, ZNF19, ZNF197, ZNF200, ZNF225, ZNF230, ZNF239, ZNF24, ZNF266, ZNF268, ZNF277, ZNF28, ZNF280A, ZNF280D, ZNF283, ZNF292, ZNF300, ZNF326, ZNF33B, ZNF346, ZNF394, ZNF398, ZNF410, ZNF419, ZNF436, ZNF445, ZNF449, ZNF45, ZNF451, ZNF460, ZNF462, ZNF484, ZNF496, ZNF507, ZNF510, ZNF518B, ZNF519, ZNF544, ZNF547, ZNF549, ZNF562, ZNF570, ZNF572, ZNF583, ZNF597, ZNF605, ZNF609, ZNF614, ZNF621, ZNF623, ZNF627, ZNF638, ZNF639, ZNF641, ZNF644, ZNF675, ZNF697, ZNF706, ZNF721, ZNF724, ZNF726, ZNF747, ZNF75A, ZNF76, ZNF765, ZNF770, ZNF776, ZNF777, ZNF792, ZNF8, ZNF800, ZNF805, ZNF813, ZNF839, ZNF845, ZNF850, ZNF862, ZNF91, ZNG1A, ZNRF3, ZRANB1, ZRANB2, ZSCAN12, ZSCAN20, ZSCAN21, ZSWIM6, ZUP1, ZXDC, ZZZ3
